Paper: PMC5084529
Gene lists read by software from the paper's tables and supplementary files (Rummagene). Names were converted to human gene symbols, whatever the organism studied; row order is not kept.

Column: v1.xml-Table_3-Gene
Genes (5): KCNE1 SNTA1 KCNH2 SCN5A KCNQ1
